Paper: PMC10220265
Source: Rummagene, which extracts columns of genes from supplementary tables. Genes are given as human symbols even where the study used another organism, and not in the table's order.

Column: mmc1.xlsx-highly_expressed_genes-MIA_PaCa-2_KO1_WT
Caption: Supporting information
Genes (79): NIBAN1, CCN1, PPARD, PEG10, SACK1B, GPR160, ABL2, TAP1, AKR1C1, PPARG, SAMD9, CASP4, DUSP5, CSF3, SLC38A4, GRK5, PDE1A, TMEM158, CTSL, GLDC, MLIP, GLTP, CYP4X1, SPOCD1, MYADM, POGZ, SATB2, PPP2R3A, CNTNAP3, FBXO27, SH3BP4, ELMOD1, ANKRD18B, JAG1, CENATAC, SLC44A1, SNAP25, STK39, WWP1, GPR155, AP1S2, THRAP3, ARMC9, RASAL2, MEIS2, RBP4, ROBO4, ENC1, VEPH1, COL13A1, SLC2A14, PDLIM1, LRRC1, IL1RAP, CD40, TGFB1, EPB41L2, UBE2L6, DDAH1, CCDC15, TINAG, BBX, COL6A3, SLC2A3, PDE9A, SERPINA1, MUC12, TPK1, SERTAD2, CNTNAP3B, AKR1B1, SGCE, DIPK1A, PDP1, CAMK2N1, XRCC5, XDH, KCNE1, CYP4Z1

Column: mmc1.xlsx-highly_expressed_genes-MIA_PaCa-2_KO2_WT
Caption: Supporting information
Genes (203): GRB10, SMYD2, COBL, PRKAA2, FAM241A, NCEH1, SIRT6, RASA2, GLIPR1, ADGRG1, ISG15, KCNK5, UBE2E2, ZMAT1, CALB2, IL1RAP, BEND7, SH3RF1, STOM, KLF4, SERP1, PID1, RHOBTB3, ST8SIA6, ADRB2, SPMIP4, MIX23, ZDHHC11, ITGA6, TMEM65, MCOLN2, TXNIP, CCDC122, SLC44A1, RNF7, BCAT1, KPNA1, C12orf75, PLAAT1, LGALSL, GADD45A, HERC5, TBX19, SYTL4, ZMIZ2, APEX2, GLTP, STING1, SAT1, NFIA, BBX, RIGI, COX17, IFIT2, SLC39A8, C3orf52, TRABD2A, SLC19A2, MXI1, ICA1, KBTBD8, BMAL2, RRAGD, ELMOD1, TMTC2, UMPS, LMO4, FERMT1, NPL, TSC22D2, DDX60, STX3, MCOLN3, IFIH1, FEM1C, ABCC5, FLNB, CDC42EP1, LPXN, BTG3, LONRF3, NAV1, CLDND1, PLAAT4, RIOX2, THRAP3, CCL5, ANO1, SIAH2, ARHGAP31, CD55, TMEM171, STRIP2, CASP4, ZNRD2, HIPK1, ALKBH8, ARL15, SLC49A4, LRRC58, ZNF639, TPRA1, GJB3, DTX3L, CRYBG3, PMAIP1, HIVEP2, TRIM59, KCNMB3, SLC16A9, IFI44, PLXNA1, OASL, MRAS, GLDC, SLC25A36, PLAUR, STK39, CD47, LIPG, IFIT3, ATP1B3, EPB41L2, MB21D2, MCTP1, PIM1, FAR2, MSL2, DPY19L1, GYG1, GLUL, LACC1, TGFB1, CLDN1, NIBAN1, P3H2, PFN2, SLCO4A1, UBE2L6, HSPBAP1, HLA-F, MELTF, ST6GAL1, SLC16A10, CAMK2N1, DUSP7, SENP2, IFIT1, AADAT, ATR, BMP6, GNG12, ADAMTS4, ATF3, AIG1, CAMKMT, ALOXE3, PARP14, PPP2R3A, TIPARP, PLSCR1, LRRC8C, SAMD9, SATB2, TDRD7, B4GALT4, HBEGF, PIK3CA, ARHGAP29, CD68, SRPX2, MAPK8IP2, ANKRD18B, POGZ, HERC3, CFAP251, PODXL2, BCL2, WDR5B, DSP, TBC1D23, DDX60L, ABHD17C, CCDC14, HLA-C, ADD2, RAI14, DUSP5, GABARAPL1, MYEOV, PPP1R15A, LRP12, AKR1B1, STEAP3, GTF2E1, PDLIM5, SERTAD2, SERPINE1, TIMMDC1, S100A16, PCGF5, ZC3H12C, CCNL1

Column: mmc1.xlsx-highly_expressed_genes-MIA_PaCa-2_KO1_Control
Caption: Supporting information
Genes (130): SH3PXD2A, CTDSPL, CYP4Z1, GLTP, P2RY6, SH3BP4, ABCA8, EPHX4, XDH, SGCE, CLDN11, TAF9B, ANO1, TIAL1, PRKD2, EPHA7, PKP2, PEG10, CYP4X1, EHD3, FAM111A, PDLIM1, CTSL, GMDS, UBE2L6, PTPRF, SMARCA2, SEMA6B, SDC1, ELFN1, FLNA, SEMA6C, KCNE1, ROBO3, PSMB9, KCNK5, OXCT1, ABL2, CHST15, PROS1, SLC39A8, TAP1, AKR1C3, PDE9A, ST8SIA6, EPHB2, HNMT, NEDD4L, SNAP25, SACK1B, SLC44A1, PNPLA6, EFNA5, CD40, TGFBI, HYI, P2RX4, FAS, TLE1, PPARD, MEIS2, APBB2, LRP10, EEF1A2, CTSC, PPP1R9A, MYO5A, PDZK1IP1, SERPINA1, RAB7B, TINAG, MEST, PCGF5, PPARG, CSF3, HOXB6, DBNDD2, PANX1, SATB2, AKR1C1, PRRG4, SCD5, TSPAN1, CCDC15, CACNG4, CXCL1, STAMBPL1, CALB2, IGFBP6, NIBAN1, FAM20C, TGFB1, FRMD4A, RALB, SPOCD1, IFI16, TCF7, ZFP36, MLIP, AKR1C2, CXCL3, IFI6, ARMC9, GPR160, CDKL5, FGGY, LRRC1, SLC38A4, ZNF280A, SLC1A1, PDGFA, PDE1A, ARHGAP29, GRK5, PCDH1, CASP4, IRX3, WWP1, ATP1B1, TM7SF2, PTPRG, GPR155, ROBO4, MLKL, JAG1, RBP4, CXCL5, ELMOD1, TDRD7, MARVELD1

Column: mmc1.xlsx-highly_expressed_genes-MIA_PaCa-2_KO2_Control
Caption: Supporting information
Genes (212): ZNF488, ITGA6, SLC16A10, SHTN1, AIG1, LRRC8C, PMAIP1, IFIT3, SMARCA2, SMPDL3A, BMAL2, SIRT6, SNX10, PIK3CA, NUDT16, PARP9, IFI44, ADRB2, DHX58, OASL, PARP14, SLC49A4, GABARAPL1, STAMBPL1, JUN, PLXNA1, DBNDD1, MB21D2, TGFB1, MLKL, NDUFV3, PPP3CA, ZBTB38, P2RY6, BMP6, PDLIM1, ABCC5, HIVEP2, RASA2, RIGI, PKP2, ARHGAP29, TAF9B, PYGL, IFIT1, ITPR3, DSG2, ADGRG1, ELMOD1, CXCL5, PARP12, GPR160, CLDN1, DTX3L, DSP, CEP170B, TSC22D2, SAMD9, NEXN, DUSP1, CRYBG3, IL1RAP, CSF3, MANSC1, HERC3, KCNK5, PIK3R4, IFIH1, ST8SIA6, BEND7, HERC5, TIPARP, FLNB, CD47, SAV1, HLA-C, SIM2, POLQ, DDX60, GLTP, KLF5, TMTC2, TIAL1, DPYSL5, BBX, STING1, PLXND1, TXNRD1, SH3RF1, SHANK3, ADAMTS4, TLE1, SLC38A9, GNG12, SLC19A2, MSL2, GLIPR1, PLSCR1, ALOXE3, SLC16A14, CXCL1, MELTF, ASTE1, CPE, HOXB6, PLEKHA1, AK5, ANO1, PLAAT4, PPP1R21, ZFP36, GJB3, PLPP3, DUSP5, PPP2R3A, NAV1, OAS2, PXYLP1, MYB, FAR2, SRPX2, HYI, TTC39C, BCL6, SH3D19, COBL, GOLGB1, TLCD5, OSTF1, LIPG, SDC1, LACC1, ARHGAP44, BCAT1, IFIT2, SATB2, FAM111A, HBEGF, DUSP7, GPCPD1, UBE2L6, DDX60L, TMEM171, WDR5B, SASH1, GRB10, CD55, HSPBAP1, TGFBI, CLDND1, CASP4, LRRC58, ARID3B, STRIP2, RAI14, ATR, SERPINA3, MMP24, TDRD7, ZNF639, SLC39A8, PDGFA, EEF1A2, ISG15, CD68, APEX2, ADD2, PCGF5, PLAAT1, FOXD1, NDRG1, PODXL2, STEAP3, SMOX, ETS2, TFDP2, SYTL4, ST6GAL1, WWP1, TM4SF19, MCTP1, TSPAN1, OCIAD2, SENP2, LGALSL, PRXL2B, SLC44A1, XDH, ATF3, ABHD17C, CALB2, TRIM59, CKMT1A, TRABD2A, SLC25A36, PSMB9, SERPINE1, PDE1A, GADD45A, NIBAN1, MRAS, ARHGAP31, KCNMB3, MCOLN3, PRKAA2, ZNF280A, GLUL, SLC16A9, PLAUR, CMIP, PTPRF, KLF4

Column: mmc1.xlsx-lowly_expressed_genes-MIA_PaCa-2_KO1_WT
Caption: Supporting information
Genes (107): ZNF488, CALB2, LMO7, PLS3, KLK5, SERPINE2, SEMA3D, PLS1, RBM47, ERBB3, SPINT2, PATJ, GJB2, ID2, KLK6, SASH1, DBNDD1, ITGB4, MATN2, ZBTB10, AFAP1L2, PPFIBP2, SCNN1A, BMP1, PIK3R1, TET1, FZD4, SEMA6B, IGFBP4, UTRN, NAV1, GPER1, SIPA1L1, CDKL5, HAPLN1, DSP, ANGPTL8, PTPN3, OCLN, F2RL2, BTBD9, MAP2, LYN, LONRF2, GASK1B, BCORL1, KLHL4, SERPINE1, CTSC, FNBP1L, CCM2L, SCG2, BHLHE41, BTG3, NCK2, CTSV, TNFSF4, SQOR, AP1S3, FAM107B, RGS5, CDH12, LMNTD1, GSN, ACKR3, DSEL, PTPRJ, GLUL, RUNX2, RNF125, RIPK4, PPP3CA, CPT1A, ETS2, CXCL8, ADAMTSL1, AIG1, PPM1B, S100A16, CXCL1, SCARA3, KLK7, TPD52L1, IFI16, FAXDC2, CHD7, NXN, BAIAP2L1, ADGRL3, ITPR2, SYT1, HSD17B7, TC2N, PAWR, BDH1, LIPG, NRP1, RB1CC1, SSPN, PLCE1, ISYNA1, F2RL1, DSG2, SERPINA3, SH3KBP1, FZD6, WT1

Column: mmc1.xlsx-lowly_expressed_genes-MIA_PaCa-2_KO2_WT
Caption: Supporting information
Genes (178): IRAK1BP1, NUCB2, TBL1X, F2R, PITPNC1, ISYNA1, CDH12, COL1A2, NXN, PODNL1, SPSB1, SSBP2, PTPRJ, ATP13A2, ADAM22, GBE1, OPHN1, TANC2, SMARCD3, KLK6, ELFN1, PTPRZ1, FAM107B, ACE, CDKL5, CFAP300, DLG4, AKR1C1, SMAD6, ANK1, AFAP1L2, JUP, CADM2, ZMYM3, AKR1C3, RAB17, MATCAP2, ADAMTSL1, RASAL2, BCKDHB, SEMA3D, DDAH1, UBASH3B, IGFBP4, ITPR2, PCDH1, CCM2L, RBM47, BCORL1, GARIN2, IL1R1, RNF157, PIK3R3, PTPN3, F2RL2, ABCA8, GOLGA8N, PTK7, ABCA6, TENT5A, HMSD, DLG1, LGR4, PLCE1, SERPINF1, AIM2, TPCN1, SLC2A14, OSR1, ITGB8, CDKN2C, AP1S3, PPFIBP2, IQGAP2, DENND5B, LYST, TNFSF4, MYL9, TINAG, ID2, TARS3, SFRP1, TGFBR3, NR5A2, TMEM135, CNN2, CTSC, FZD4, NTS, SORT1, DBP, DYRK3, ABCA3, PATJ, COQ10A, MSRA, SERPINA1, DDIT4, SLC2A12, TM7SF2, AHCYL2, NCR3LG1, AZIN2, PDE4D, PSTPIP2, NCOA7, KLK5, ADORA2A, ABCA5, MLIP, EPS8, CXXC5, PNPLA6, APIP, UBL3, PALM, TWSG1, SLC2A3, SCG2, MCHR1, TET1, JAG1, MLLT11, MEST, CHST4, DOCK5, SLC6A9, INPP4B, GNE, SCARA3, SMARCA1, MEIS2, PLS1, TTYH3, GSN, LMNTD1, HNMT, CXCL1, BFSP1, KLK7, GPER1, DAB2IP, ACKR3, SLC16A2, UGCG, PER3, CNIH2, DSEL, TPD52L1, ARHGAP18, GASK1B, WT1, ATP23, KAT2B, SERPINE2, PDP1, SHOX2, MAP2, GJB2, TUBB2B, ZSCAN31, SLC9A7, PRRG4, SYT1, NRROS, CACNG4, BRWD3, IKZF2, NRP1, IFI16, SEMA6B, ARG2, TRIB2, BTBD9, C1QTNF6, GINS4, F2RL1, BRINP3

Column: mmc1.xlsx-lowly_expressed_genes-MIA_PaCa-2_KO1_Control
Caption: Supporting information
Genes (81): RUNX2, LYN, BTG3, H1-6, MATCAP2, UTRN, PIK3R1, PPP3CA, LONRF3, SCG2, GLUL, PAWR, UBE2E2, KLK6, PDP1, BIRC3, AKAP12, RYR2, ZC3H12C, FSCN1, AREG, DPY19L1, FZD4, ATP23, LMO7, DKK4, SMYD2, SORBS2, PLEKHH2, GPER1, NRIP3, CXCL8, ABCA6, SEMA3A, ZBTB10, NRROS, ABLIM1, RGS5, GALNT7, MRPL15, ETS2, S100A16, OSR1, ITGB8, SEMA3D, MAP2K1, CLDN1, SIPA1L1, CALHM5, PTX3, HMSD, TAGLN, DDIT4, DCDC2, SSPN, ID2, NFIA, HSD17B7, GRB10, SH3KBP1, AP1S3, PLS3, PDLIM5, RBM47, WT1, MAP2, BHLHE41, PTPN3, ACKR3, CHD7, ITPR2, TUBB2B, CSF1, CHAC1, LONRF2, PPFIBP2, PLEKHA2, RAI14, CCDC160, AMOTL1, SPINT2

Column: mmc1.xlsx-lowly_expressed_genes-MIA_PaCa-2_KO2_Control
Caption: Supporting information
Genes (123): ACKR3, MCHR1, CIBAR1, GPER1, RNF157, TAGLN, PMEPA1, TENT5A, CCDC160, TMEM67, STN1, DDAH1, COQ10A, SCG2, IL17RB, RBM47, TANC2, PTPRJ, UGCG, SSPN, RYR2, TRIB2, CHST7, TMEM158, SYN2, AREG, MEIS2, SSBP2, MLLT11, FBXO33, CNN3, SEMA3D, GINS4, CNN2, VPS35L, CHST4, ARHGAP18, INPP4B, AKR1C1, AZIN2, IKZF2, PSTPIP2, CDK6, BRINP3, RASAL2, CDKN2C, AP1S3, SLC2A14, MAML2, NUCB2, ATPSCKMT, PDP1, PML, MAP2, CRPPA, SIPA1L1, MYL9, COL1A2, PDE4D, CFAP300, NEDD4, TWSG1, LMNTD1, RAB17, MSRA, H1-6, CHD7, EPS8, DYRK3, HMSD, COLGALT2, ATP23, PRRG4, BIRC3, TUBB2B, DLG1, MATCAP2, FZD4, ITGB8, CNTNAP3B, GSTA4, TPCN1, NRROS, MAP2K1, MRS2, ACE, GALNT7, CADM2, GSN, ANK1, GNE, ETV1, PCDH1, OSR1, ID2, DDIT4, CILK1, WT1, IQGAP2, CSF1, SYT1, PLEKHH2, SORBS2, SEMA3A, PTPN3, PPFIBP2, AMOTL1, SEMA6B, TARS3, FBXO27, ARG2, UNC93B1, IRAK2, FAM107B, UBL3, TBX2, ABCA6, F2RL2, UTRN, SERPINB8, AIP, F2R, SLC2A3

Column: mmc2.docx-1-Gene_name
Caption: Supporting information results
Genes (8): SLC44A1, TGFB1, CASP4, GLTP, SATB2, ELMOD1, UBE2L6, NIBAN1

Column: mmc2.docx-2-Gene_name
Caption: Supporting information results
Genes (12): ID2, MAP2, WT1, RBM47, AP1S3, SCG2, PPFIBP2, SEMA3D, ACKR3, GPER1, PTPN3, FZD4
